Paper: PMC3601559 (part 2 of 3)
Gene lists read by software from the paper's tables and supplementary files (Rummagene). Names were converted to human gene symbols, whatever the organism studied; row order is not kept.

Column: NIHMS437498-supplement-4.xlsx-vs_PEA-DA_10X_Ch-symbol
Caption: in trans-sterol probe labeling intensity in cells treated with excess cholesterol (Fig. 3d and **Supplementary Table 3**)
Genes (903): AAAS, ABCB1, ABCB10, ABCB6, ABCB7, ABCC1, ABCD1, ABCD3, ABHD12, ABHD13, ABHD16A, ABHD17B, ABHD3, ABHD5, ABHD6, ACP2, ACSL1, ACSL3, ACSL4, ADCY3, ADCY9, ADGRG1, ADPGK, ADRA2A, AFG3L2, AGK, AGPAT1, AGPAT2, AGPAT4, AGPAT5, AGPS, AGTRAP, AIFM1, AIFM2, AIG1, ALCAM, ALDH3A2, ALDH3B1, ALG1, ALG10, ALG14, ALG2, ALG5, ALG6, ALG8, ALG9, AMFR, ANKH, ANKLE2, ANKRD46, ANO10, ANO6, ANTXR1, AP2B1, APH1A, APMAP, APOL2, APOO, APOOL, APP, ARFGAP1, ARL6IP1, ARL6IP5, ARL6IP6, ARMC10, ARMCX2, ARMCX3, ARV1, ASPH, ATAD1, ATAD3A, ATAD3B, ATF6, ATG9A, ATL2, ATP11C, ATP13A1, ATP13A2, ATP13A3, ATP1A1, ATP1A3, ATP1B1, ATP1B3, ATP2A2, ATP2B1, ATP2B4, ATP2C1, ATP4A, ATP5MG, ATP5MK, ATP5PB, ATP6AP1, ATP6AP2, ATP6V0A1, ATP6V0A2, ATP6V0C, ATP7A, ATP9A, AUP1, AXL, B3GALT6, B4GALT1, B4GALT2, B4GALT4, BAG6, BCAP29, BCAP31, BCL2L13, BCS1L, BFAR, BNIP1, BPNT2, BRI3BP, BSDC1, BSG, BST2, C2CD2, CAMLG, CANT1, CANX, CAV1, CAVIN1, CCDC47, CCDC51, CD151, CD276, CD44, CD46, CD63, CD81, CD82, CD99L2, CDIPT, CDKAL1, CDS2, CENPA, CEPT1, CERS2, CERS5, CERS6, CHST12, CHST14, CHST3, CISD1, CISD2, CKAP4, CLCC1, CLCN3, CLCN4, CLCN5, CLCN7, CLDND1, CLGN, CLN3, CLN6, CLPTM1, CLPTM1L, CMTM6, CNIH1, CNIH4, CNNM3, CNTNAP1, COA1, COA3, COMT, COPZ1, COX11, COX15, COX20, COX4I1, COX7A2, CPD, CPT1A, CPT2, CRELD1, CRLF1, CSGALNACT2, CT83, CTDNEP1, CTNNB1, CTSD, CXCR4, CYB5A, CYB5B, CYB5R1, CYB5R3, CYBRD1, CYC1, CYP20A1, CYP2U1, CYP51A1, DAGLB, DCAKD, DDOST, DDRGK1, DEGS1, DERL1, DERL2, DGAT1, DGKE, DHCR24, DHCR7, DHDDS, DHODH, DHRS1, DHRS13, DHRS7, DHRS7B, DNAJC1, DNAJC11, DNAJC13, DNAJC14, DOLK, DOLPP1, DPAGT1, DPM3, DPY19L1, DPY19L4, DSEL, EBP, ECE1, EDIL3, EFCAB14, EFNB2, EI24, EIF4G2, ELOVL1, ELOVL5, EMC1, EMC10, EMC3, EMC4, EMC7, EMD, EMP3, ENDOD1, ENTPD7, EPHX1, ERGIC1, ERGIC2, ERGIC3, ERLIN2, ERMP1, ESYT1, ESYT2, ETFDH, F3, FAABTP, FADS1, FADS2, FADS3, FAF2, FAM114A1, FAM114A2, FAM162A, FAM177A1, FAM3C, FAM8A1, FAR1, FDFT1, FITM2, FKBP11, FKBP8, FLVCR1, FNDC3A, FNDC3B, FRMD3, FUNDC1, FUNDC2, FZD2, FZD6, G6PC3, GALNT1, GALNT10, GALNT13, GALNT2, GALNT3, GDE1, GDPD3, GGCX, GHITM, GJA1, GLIPR1, GLT8D1, GNA11, GNAI2, GNAQ, GNB2, GNG10, GNPAT, GOLGB1, GOLIM4, GOLM1, GOLPH3, GOLT1B, GOSR1, GOSR2, GPAA1, GPAT3, GPAT4, GPD2, GPHRB, GPR107, GPR108, GPR180, GPRC5A, HACD1, HACD2, HACD3, HACL2, HCCS, HEBP1, HIGD1A, HK1, HK2, HM13, HMGCR, HMOX1, HMOX2, HS2ST1, HSD17B11, HSD17B12, HSD17B7, HSDL1, HSPA13, HTATIP2, ICMT, IER3IP1, IGF2R, IKBIP, IMMT, ITGA3, ITGA5, ITGB4, ITM2B, ITPR1, ITPRIP, JAGN1, KCNG1, KCNK1, KCNN4, KDELR1, KDELR2, KDELR3, KDSR, KIAA2013, KRT18, KTN1, L1CAM, LAMP1, LAMP2, LAPTM4A, LAT, LBR, LCLAT1, LDAH, LEMD2, LEMD3, LETM1, LMAN1, LMAN2, LMBR1, LMBRD1, LMBRD2, LMF2, LMNA, LNPEP, LNPK, LPCAT1, LPCAT2, LPCAT3, LPCAT4, LPL, LRRC59, LRRC8A, LRRC8C, LRRC8D, LRRC8E, LSS, LY6K, LYSMD3, MAN1A2, MAN1B1, MAN2A1, MBOAT2, MBOAT7, MCAM, MCTP2, MCU, MEST, MFAP3, MFF, MFN1, MFN2, MFSD12, MGST1, MGST2, MGST3, MIA2, MIA3, MICOS13, MICU1, MIER1, MIGA1, MIMS1, MIMS2, MMGT1, MOGS, MOSPD2, MPC2, MPDU1, MPV17, MRC2, MRPL12, MSMO1, MT-CO2, MT-CO3, MT-ND2, MTCH1, MTCH2, MTDH, MTFP1, MTX1, MXRA7, MYADM, NCEH1, NCLN, NCSTN, NDC1, NDFIP2, NDUFA13, NDUFA8, NDUFB1, NDUFB10, NDUFB3, NDUFB4, NDUFB6, NFXL1, NIPA2, NNT, NOMO1, NOMO2, NOMO3, NPC1, NPR3, NPTN, NRM, NSDHL, NUP210, NUP35, NUS1, OCIAD1, OCIAD2, ODR4, OPA1, OPA3, ORMDL1, OSBP, OSBPL8, OSTC, OTULINL, OXA1L, PACC1, PANX1, PAQR5, PAQR7, PCYOX1, PCYT1A, PDE3A, PDE3B, PEX14, PEX16, PEX3, PGAP4, PGRMC1, PGRMC2, PHB1, PI4K2A, PIEZO1, PIGA, PIGG, PIGK, PIGL, PIGM, PIGN, PIGO, PIGQ, PIGS, PIGT, PIGU, PISD, PKD2, PLA2G4A, PLD3, PLIN2, PLIN3, PLP2, PLPP3, PLPP6, PLXNB2, PLXND1, PMPCA, PNKD, PNPLA2, PNPLA3, PNPLA6, PODXL, PODXL2, POM121, POMT1, POMT2, PON2, POR, PPT1, PRAF2, PREB, PROCR, PRPF19, PRRC1, PRSS21, PRXL2A, PSAP, PTDSS1, PTDSS2, PTGES, PTGES2, PTP4A1, PTP4A2, PTPN1, PTPRD, PTPRS, PTTG1IP, PVR, QPCTL, QSOX2, RAB10, RAB11A, RAB11B, RAB18, RAB1A, RAB1B, RAB29, RAB2A, RAB31, RAB32, RAB34, RAB5A, RAB5B, RAB5IF, RAB9A, RCE1, RDH10, RDH11, RDH13, REEP3, REEP4, REEP5, RER1, RETREG2, RETREG3, RETSAT, RFT1, RHBDD2, RHOB, RHOT1, RMDN3, RNF121, RNF13, RNF145, RNF170, RNF26, RNFT2, RPL10A, RPN1, RPN2, RPS27A, RTN2, RTN3, RTN4, RTN4IP1, RUSF1, SACM1L, SAMM50, SAR1A, SAR1B, SARAF, SAYSD1, SC5D, SCAP, SCARB1, SCCPDH, SCD, SCD5, SCO1, SCO2, SDHB, SDHD, SDR16C5, SEC11C, SEC22A, SEC61A1, SEC61A2, SEC61B, SEC62, SEC63, SEL1L, SELENOI, SELENOS, SERINC1, SERINC3, SFXN1, SFXN3, SFXN4, SGCE, SGPL1, SGPP1, SIGMAR1, SLC10A7, SLC11A2, SLC12A4, SLC12A5, SLC12A7, SLC15A4, SLC16A3, SLC16A7, SLC17A5, SLC19A1, SLC1A1, SLC1A5, SLC20A2, SLC25A1, SLC25A10, SLC25A11, SLC25A12, SLC25A13, SLC25A15, SLC25A16, SLC25A17, SLC25A19, SLC25A20, SLC25A22, SLC25A24, SLC25A26, SLC25A29, SLC25A3, SLC25A32, SLC25A33, SLC25A36, SLC25A38, SLC25A4, SLC25A40, SLC25A44, SLC25A5, SLC25A51, SLC25A52, SLC25A6, SLC27A2, SLC27A3, SLC27A4, SLC29A1, SLC2A1, SLC2A8, SLC30A1, SLC30A5, SLC30A6, SLC30A7, SLC30A9, SLC31A1, SLC33A1, SLC35A3, SLC35B2, SLC35C1, SLC35E1, SLC35F2, SLC35G2, SLC38A1, SLC38A12, SLC38A2, SLC38A5, SLC39A1, SLC39A11, SLC39A14, SLC39A7, SLC41A1, SLC41A3, SLC43A3, SLC47A1, SLC4A2, SLC4A7, SLC50A1, SLC61A1, SLC6A15, SLC6A6, SLC75A1, SLC7A1, SLC7A11, SLC7A2, SLC7A5, SLC7A6, SLC9A6, SMPD2, SMPD4, SNX14, SNX6, SOAT1, SPCS1, SPCS2, SPCS3, SPPL2A, SPPL2B, SPTLC1, SPTLC2, SPTLC3, SQLE, SRD5A3, SRP68, SRPRA, SRPRB, SSR1, SSR3, SSR4, ST3GAL4, ST7, STARD3, STARD3NL, STARD7, STEAP3, STIM1, STOML2, STT3A, STT3B, STX10, STX12, STX18, STX4, STX5, STX6, STX7, STX8, SUN1, SUN2, SURF4, SV2A, SYAP1, SYMPK, SYNGR2, SYS1, SYVN1, TAP1, TAP2, TAPBP, TAPT1, TAX1BP3, TBL2, TCIRG1, TECR, TFRC, THEM6, TICAM2, TIMM17A, TIMM17B, TIMM21, TIMM22, TIMM23, TIMM29, TIMM44, TIMM50, TIMMDC1, TM7SF3, TM9SF1, TM9SF2, TM9SF3, TM9SF4, TMBIM6, TMCC1, TMCO1, TMED1, TMED10, TMED2, TMED3, TMED5, TMED9, TMEM106B, TMEM106C, TMEM11, TMEM120B, TMEM126A, TMEM126B, TMEM128, TMEM131, TMEM147, TMEM14B, TMEM14C, TMEM160, TMEM161A, TMEM165, TMEM168, TMEM186, TMEM201, TMEM208, TMEM230, TMEM245, TMEM259, TMEM260, TMEM267, TMEM33, TMEM38B, TMEM39A, TMEM39B, TMEM41A, TMEM41B, TMEM43, TMEM62, TMEM68, TMEM70, TMEM87A, TMEM87B, TMEM94, TMPO, TMT1A, TMTC3, TMUB1, TMUB2, TMX1, TMX3, TMX4, TOMM20, TOMM22, TOMM40, TOMM70, TOR1A, TOR1AIP1, TOR1AIP2, TOR1B, TOR3A, TOR4A, TPBG, TPCN1, TPD52, TPD52L2, TPP1, TPR, TPRG1L, TPST1, TRABD, TRAM1, TRAM2, TRIM13, TSPAN14, TSPAN6, TSPO, TTYH3, TUSC3, TVP23B, TXNDC15, U2AF2, U2SURP, UBA52, UBAC2, UBE2J1, UBE2V1, UBIAD1, UBXN4, UBXN8, UGCG, UGT8, UNC93B1, UQCRFS1, UQCRQ, USP19, VAMP2, VAMP3, VAMP7, VANGL1, VAPA, VAPB, VDAC1, VDAC2, VDAC3, VEZT, VKORC1L1, VMA12, VMP1, VPS13A, VRK2, WFS1, WLS, XPR1, XXYLT1, YIF1A, YIF1B, YIPF3, YIPF4, YIPF5, YIPF6, YME1L1, ZDHHC12, ZDHHC20, ZDHHC24, ZDHHC3, ZDHHC6, ZFYVE27, ZMPSTE24

Column: NIHMS437498-supplement-4.xlsx-sterol_probe_comparison-symbol
Caption: in trans-sterol probe labeling intensity in cells treated with excess cholesterol (Fig. 3d and **Supplementary Table 3**)
Genes (715): AAAS, ABCB6, ABCB7, ABCC1, ABCD1, ABCD3, ABHD12, ABHD13, ABHD16A, ABHD3, ABHD5, ABHD6, ACP2, ACSL3, ACSL4, ADCY3, ADCY9, ADPGK, ADRA2A, AFG3L2, AGK, AGPAT1, AGPAT2, AGPAT4, AGPAT5, AGPS, AGTRAP, AIFM1, AIFM2, AIG1, ALDH3A2, ALDH3B1, ALG1, ALG10, ALG2, ALG5, ALG6, ALG8, ALG9, ANKH, ANKLE2, ANO10, ANO6, APMAP, APOL2, APOO, APOOL, ARFGAP1, ARL6IP1, ARL6IP5, ARL6IP6, ARMC10, ARV1, ASPH, ATAD1, ATAD3A, ATAD3B, ATG9A, ATL2, ATP13A1, ATP13A3, ATP1A1, ATP1A3, ATP1B1, ATP1B3, ATP2A2, ATP2B1, ATP2B4, ATP2C1, ATP4A, ATP5MG, ATP5MK, ATP5PB, ATP6AP1, ATP6AP2, ATP6V0A1, ATP6V0A2, ATP6V0C, ATP9A, AUP1, B4GALT1, B4GALT4, BCAP29, BCAP31, BCL2L13, BCS1L, BNIP1, BPNT2, BRI3BP, BSDC1, BSG, BST2, CAMLG, CANX, CAV1, CAVIN1, CCDC47, CCDC51, CD151, CD276, CD44, CD63, CD81, CD82, CD99L2, CDIPT, CDKAL1, CDS2, CEPT1, CERS2, CERS5, CERS6, CHST12, CHST14, CHST3, CISD1, CISD2, CKAP4, CLCC1, CLCN3, CLDND1, CLN6, CLPTM1, CLPTM1L, CMTM6, CNIH1, CNIH4, CNTNAP1, COA3, COMT, COX11, COX15, COX20, COX4I1, COX7A2, CPD, CPT1A, CPT2, CRELD1, CSGALNACT2, CT83, CTSD, CXCR4, CYB5A, CYB5B, CYB5R3, CYBRD1, CYC1, CYP20A1, CYP2U1, CYP51A1, DAGLB, DCAKD, DDOST, DDRGK1, DEGS1, DERL1, DERL2, DHCR24, DHCR7, DHDDS, DHODH, DHRS1, DHRS13, DHRS7, DHRS7B, DNAJC1, DNAJC14, DOLK, DOLPP1, DPAGT1, DPM3, DPY19L1, DPY19L4, EBP, ECE1, EDIL3, EFNB2, EI24, ELOVL1, ELOVL5, EMC1, EMC10, EMC4, EMC7, EMD, EMP3, ENDOD1, ENTPD7, EPHX1, ERGIC1, ERGIC2, ERGIC3, ERLIN2, ERMP1, ESYT1, ESYT2, ETFDH, FAABTP, FADS1, FADS2, FADS3, FAF2, FAM114A1, FAM114A2, FAM162A, FAM177A1, FAM3C, FAM8A1, FAR1, FDFT1, FITM2, FKBP11, FKBP8, FLVCR1, FNDC3A, FNDC3B, FRMD3, FUNDC1, FUNDC2, FZD2, FZD6, GALNT1, GALNT13, GALNT2, GALNT3, GGCX, GHITM, GJA1, GLIPR1, GLT8D1, GNA11, GNPAT, GOLIM4, GOLPH3, GOLT1B, GOSR1, GOSR2, GPAA1, GPAT3, GPAT4, GPD2, GPHRB, GPR107, GPR108, GPR180, GPRC5A, HACD1, HACD2, HACD3, HACL2, HCCS, HK1, HK2, HM13, HMOX1, HMOX2, HS2ST1, HSD17B11, HSD17B12, HSDL1, HSPA13, HTATIP2, ICMT, IER3IP1, IKBIP, IMMT, ITGA3, ITGA5, ITPRIP, JAGN1, KCNG1, KCNK1, KCNN4, KDELR1, KDELR2, KDELR3, KDSR, KRT18, KTN1, L1CAM, LAMP1, LAMP2, LAPTM4A, LAT, LBR, LCLAT1, LDAH, LEMD2, LEMD3, LETM1, LMAN1, LMAN2, LMBR1, LMBRD2, LMF2, LMNA, LPCAT1, LPCAT2, LPCAT3, LPCAT4, LRRC59, LRRC8A, LSS, LY6K, MAN1B1, MAN2A1, MBOAT2, MBOAT7, MCAM, MCTP2, MEST, MFF, MFN1, MFN2, MFSD12, MGST1, MGST2, MGST3, MIA2, MIA3, MICOS13, MIER1, MIMS1, MMGT1, MOGS, MOSPD2, MPDU1, MPV17, MSMO1, MT-CO2, MT-CO3, MT-ND2, MTCH1, MTCH2, MTDH, MTFP1, MXRA7, MYADM, NCEH1, NCLN, NCSTN, NDC1, NDUFA13, NDUFB1, NDUFB10, NDUFB3, NDUFB4, NDUFB6, NFXL1, NIPA2, NNT, NOMO1, NOMO2, NOMO3, NPC1, NPR3, NPTN, NRM, NSDHL, NUP210, NUP35, NUS1, OCIAD1, OCIAD2, ODR4, OPA1, OPA3, OSBPL8, OSTC, OTULINL, OXA1L, PANX1, PAQR7, PCYOX1, PDE3B, PEX14, PEX16, PEX3, PGAP4, PGRMC1, PGRMC2, PHB1, PIEZO1, PIGA, PIGG, PIGK, PIGL, PIGM, PIGN, PIGO, PIGQ, PIGS, PIGT, PIGU, PISD, PKD2, PLA2G4A, PLD3, PLIN2, PLIN3, PLP2, PLPP6, PMPCA, PNKD, PNPLA2, PNPLA3, PNPLA6, PODXL, POMT1, PON2, POR, PPT1, PRAF2, PREB, PRSS21, PRXL2A, PSAP, PTDSS1, PTDSS2, PTGES, PTGES2, PTP4A1, PTPN1, QPCTL, QSOX2, RAB10, RAB11A, RAB11B, RAB18, RAB1A, RAB1B, RAB29, RAB2A, RAB31, RAB32, RAB34, RCE1, RDH11, RDH13, REEP3, REEP4, REEP5, RER1, RETREG2, RETREG3, RETSAT, RFT1, RHBDD2, RHOB, RMDN3, RNF121, RPN1, RPN2, RPS27A, RTN2, RTN3, RTN4, RUSF1, SACM1L, SAMM50, SAR1A, SAR1B, SARAF, SCAP, SCARB1, SCCPDH, SCD, SCO1, SCO2, SDHB, SDR16C5, SEC11C, SEC22A, SEC61A1, SEC61A2, SEC61B, SEC62, SEC63, SEL1L, SELENOI, SELENOS, SERINC3, SFXN1, SFXN3, SFXN4, SGPL1, SGPP1, SIGMAR1, SLC11A2, SLC12A7, SLC15A4, SLC16A3, SLC16A7, SLC17A5, SLC1A1, SLC1A5, SLC20A2, SLC25A1, SLC25A10, SLC25A11, SLC25A12, SLC25A13, SLC25A15, SLC25A16, SLC25A17, SLC25A19, SLC25A20, SLC25A22, SLC25A24, SLC25A3, SLC25A32, SLC25A33, SLC25A36, SLC25A4, SLC25A40, SLC25A5, SLC25A51, SLC25A6, SLC27A2, SLC27A3, SLC27A4, SLC29A1, SLC2A1, SLC2A8, SLC30A1, SLC30A5, SLC30A6, SLC30A7, SLC31A1, SLC33A1, SLC35B2, SLC35C1, SLC35E1, SLC35F2, SLC35G2, SLC38A1, SLC38A12, SLC38A2, SLC38A5, SLC39A1, SLC39A11, SLC39A14, SLC39A7, SLC41A3, SLC43A3, SLC4A7, SLC50A1, SLC61A1, SLC6A6, SLC75A1, SLC7A1, SLC7A11, SLC7A2, SLC7A5, SLC7A6, SMPD4, SOAT1, SPCS1, SPCS2, SPPL2A, SPTLC1, SPTLC2, SQLE, SRD5A3, SRPRA, SRPRB, SSR1, SSR3, SSR4, ST3GAL4, ST7, STARD3NL, STARD7, STEAP3, STIM1, STOML2, STT3A, STT3B, STX10, STX18, STX4, STX5, STX6, STX7, STX8, SUN1, SUN2, SURF4, SYAP1, SYNGR2, SYS1, SYVN1, TAPT1, TBL2, TCIRG1, TECR, TFRC, THEM6, TICAM2, TIMM17A, TIMM17B, TIMM21, TIMM22, TIMM23, TIMM29, TIMM44, TIMM50, TM9SF1, TM9SF2, TM9SF3, TM9SF4, TMBIM6, TMCC1, TMCO1, TMED1, TMED10, TMED2, TMED5, TMED9, TMEM11, TMEM126A, TMEM126B, TMEM147, TMEM14C, TMEM160, TMEM161A, TMEM165, TMEM168, TMEM186, TMEM201, TMEM208, TMEM245, TMEM259, TMEM260, TMEM33, TMEM38B, TMEM41B, TMEM43, TMEM62, TMEM68, TMEM70, TMEM87A, TMEM87B, TMPO, TMT1A, TMTC3, TMUB1, TMUB2, TMX1, TMX3, TMX4, TOMM20, TOMM22, TOMM40, TOMM70, TOR1A, TOR1AIP1, TOR1AIP2, TOR1B, TOR3A, TOR4A, TPBG, TPCN1, TPD52, TPD52L2, TPP1, TPRG1L, TRABD, TRAM1, TRAM2, TRIM13, TSPAN6, TSPO, TTYH3, TUSC3, TVP23B, TXNDC15, UBA52, UBAC2, UBE2J1, UBE2V1, UBIAD1, UBXN4, UBXN8, UGCG, UGT8, UNC93B1, UQCRQ, VAMP2, VAMP3, VAMP7, VAPA, VAPB, VDAC1, VDAC2, VDAC3, VKORC1L1, VMA12, VMP1, VRK2, WFS1, WLS, XXYLT1, YIF1A, YIF1B, YIPF3, YIPF5, YIPF6, ZDHHC12, ZDHHC20, ZDHHC3, ZDHHC6, ZFYVE27, ZMPSTE24

Column: NIHMS437498-supplement-3.xlsx-trans_vrs_no_UV-symbol
Caption: biotin-streptavidin methods coupled with SILAC (Stable isotope labeling by amino acids in cell culture) MS**2**
Genes (1360): AAAS, ABCB1, ABCB10, ABCB6, ABCB7, ABCC1, ABCC4, ABCD1, ABCD3, ABHD12, ABHD13, ABHD16A, ABHD3, ABHD5, ABHD6, ACACA, ACADVL, ACLY, ACP2, ACSL1, ACSL3, ACSL4, ACTA1, ACTA2, ACTB, ACTC1, ACTG2, ACTN1, ACTN4, ADAM10, ADAM17, ADAM9, ADCY3, ADCY9, ADGRG1, ADIPOR1, ADPGK, ADRA2A, AFG3L2, AGK, AGPAT1, AGPAT2, AGPAT4, AGPAT5, AGPS, AGTRAP, AIFM1, AIFM2, AIG1, AK2, ALB, ALCAM, ALDH18A1, ALDH3A2, ALDH3B1, ALDH3B2, ALDOA, ALG1, ALG10, ALG12, ALG14, ALG2, ALG5, ALG6, ALG8, ALG9, AMFR, AMH, ANK3, ANKH, ANKLE2, ANKRD46, ANO10, ANO6, ANPEP, ANTXR1, ANXA1, ANXA2, ANXA3, ANXA5, ANXA6, AP1B1, AP2B1, AP2M1, APH1A, API5, APMAP, APOA1, APOB, APOE, APOL2, APOO, APOOL, APP, ARF1, ARF3, ARF4, ARFGAP1, ARL6IP1, ARL6IP5, ARL6IP6, ARMC10, ARMCX2, ARMCX3, ARV1, ASPH, ATAD1, ATAD3A, ATAD3B, ATF6, ATG9A, ATIC, ATL2, ATP11C, ATP13A1, ATP13A2, ATP1A1, ATP1B1, ATP1B3, ATP2A2, ATP2B1, ATP2B4, ATP2C1, ATP4A, ATP5F1A, ATP5F1B, ATP5F1C, ATP5MG, ATP5MK, ATP5PB, ATP5PD, ATP6AP1, ATP6AP2, ATP6V0A1, ATP6V0A2, ATP6V0C, ATP6V1G2, ATP7A, ATP9A, AUP1, AXL, B3GALNT1, B3GALT6, B3GAT3, B4GALT1, B4GALT2, B4GALT4, BAX, BCAP29, BCAP31, BCL2L13, BCS1L, BFAR, BNIP1, BPNT2, BRI3BP, BSDC1, BSG, BST2, BTG1, BTN3A2, BZW2, C2CD2, CALR, CAMLG, CAND1, CANT1, CANX, CAP1, CAPN2, CAV1, CAVIN1, CCDC47, CCDC51, CCT2, CCT3, CCT5, CCT6A, CCT7, CCT8, CD151, CD276, CD44, CD46, CD63, CD81, CD82, CD9, CD99L2, CDH2, CDIPT, CDKAL1, CDS2, CENPA, CEPT1, CERS2, CERS5, CERS6, CFL1, CHPT1, CHST12, CHST14, CHST3, CISD1, CISD2, CKAP4, CKB, CKLF, CLCC1, CLCN3, CLCN4, CLCN5, CLCN7, CLDND1, CLEC2D, CLN3, CLN6, CLPTM1, CLPTM1L, CLTC, CLU, CMTM6, CNIH1, CNIH4, CNNM3, CNST, CNTNAP1, COA3, COLGALT1, COMT, COPA, COPB1, COPG1, COX11, COX15, COX18, COX4I1, CPD, CPS1, CPT1A, CPT2, CRELD1, CRLF1, CRTAP, CS, CSE1L, CSGALNACT2, CSTA, CTDNEP1, CTNNA1, CTNNB1, CTNND2, CTSD, CUL4A, CXCR4, CYB561A3, CYB5A, CYB5B, CYB5R1, CYB5R3, CYBRD1, CYC1, CYP1B1, CYP20A1, CYP2S1, CYP2U1, CYP51A1, DAD1, DAGLB, DCAKD, DCD, DDOST, DDRGK1, DDX21, DDX39A, DDX3Y, DDX5, DEGS1, DERL1, DERL2, DESI2, DGAT1, DHCR24, DHCR7, DHDDS, DHODH, DHRS1, DHRS13, DHRS7, DHRS7B, DHX15, DHX9, DIAPH1, DLD, DNAJA1, DNAJC1, DNAJC10, DNAJC11, DNAJC13, DNAJC14, DNAJC5, DNM1L, DOCK7, DOLK, DOLPP1, DPAGT1, DPM1, DPM3, DPY19L1, DPY19L4, DSEL, DSP, DYNC1H1, EBP, ECE1, ECHS1, EDARADD, EDC4, EDIL3, EEF1A1, EEF1G, EEF2, EFCAB14, EFNB2, EI24, EIF3A, EIF3E, EIF3F, EIF4A1, EIF4A3, EIF5A, ELMOD2, ELOVL1, ELOVL5, ELOVL6, EMC1, EMC10, EMC2, EMC3, EMC4, EMC7, EMD, EMP3, ENDOD1, ENG, ENO1, ENPP1, ENTPD7, EPHX1, ERG28, ERGIC1, ERGIC2, ERGIC3, ERLIN2, ERMP1, ERP29, ESYT1, ESYT2, ETFDH, EXT2, EXTL3, EZR, F3, FAABTP, FADS1, FADS2, FADS3, FAF2, FAM114A1, FAM114A2, FAM162A, FAM177A1, FAM20B, FAM3C, FAM8A1, FAR1, FASTKD4, FBL, FDFT1, FH, FITM2, FKBP11, FKBP3, FKBP8, FLG, FLNA, FLNB, FLNC, FLT1, FLVCR1, FNDC3A, FNDC3B, FRMD3, FUNDC1, FUNDC2, FZD6, G6PC3, GALNT1, GALNT10, GALNT13, GALNT2, GALNT3, GANAB, GAPDH, GCN1, GDI2, GDPD3, GET1, GET3, GGCX, GGH, GHITM, GJA1, GLCE, GLIPR1, GLT8D1, GNA11, GNAI2, GNAI3, GNAQ, GNB2, GNG10, GNPAT, GNPTAB, GOLGB1, GOLIM4, GOLM1, GOLPH3, GOLT1B, GOSR1, GOSR2, GPAA1, GPAT4, GPD2, GPHRB, GPI, GPR107, GPR108, GPR155, GPR180, GPRC5A, GSTM3, GSTP1, GTF2I, H1-2, H1-3, H1-4, H1-5, H2AC1, H2AC12, H2AC13, H2AC18, H2AC20, H2AC7, H2AJ, H2AX, H2BC11, H2BC12, H2BC12L, H2BC13, H2BC14, H2BC15, H2BC17, H2BC18, H2BC21, H2BC26, H2BC3, H2BC5, H2BC9, H3-3B, H3-4, H3C14, H4C3, HACD1, HACD2, HACD3, HACL2, HADH, HADHA, HBA2, HBB, HCCS, HCN2, HEATR1, HEBP1, HEXB, HIGD1A, HK1, HK2, HLA-A, HM13, HMGCR, HMOX1, HMOX2, HNRNPA1, HNRNPA2B1, HNRNPC, HNRNPD, HNRNPDL, HNRNPF, HNRNPH1, HNRNPK, HNRNPL, HNRNPM, HNRNPR, HNRNPU, HPCAL1, HRNR, HS2ST1, HSD17B10, HSD17B11, HSD17B12, HSD17B7, HSDL1, HSP90AA1, HSP90AB1, HSP90B1, HSPA13, HSPA1B, HSPA1L, HSPA5, HSPA8, HSPA9, HSPB1, HSPD1, HSPE1, HTATIP2, HYOU1, ICAM1, ICMT, IER3IP1, IGF2R, IKBIP, ILF2, ILF3, IMMT, INF2, INTS13, IPO5, IQGAP1, ITGA3, ITGA5, ITGB1, ITGB4, ITM2B, ITPR1, ITPR3, ITPRIP, JAGN1, JUP, KCNG1, KCNK1, KCNN4, KDELR1, KDELR2, KDELR3, KDSR, KIAA2013, KPNA2, KPNB1, KRT18, KTN1, L1CAM, L2HGDH, LAD1, LAMP1, LAMP2, LAPTM4A, LAT, LBR, LCLAT1, LCOR, LDAH, LDHA, LDHB, LEMD2, LEMD3, LETM1, LGALS1, LMAN1, LMAN2, LMBR1, LMBRD1, LMBRD2, LMF2, LMNA, LMNB1, LNPEP, LNPK, LONP1, LPCAT1, LPCAT2, LPCAT3, LPCAT4, LPGAT1, LPL, LRP12, LRPPRC, LRRC59, LRRC8A, LSS, LY6K, LYSMD3, MACROH2A1, MAN1A2, MAN1B1, MAN2A1, MAPT, MATR3, MBOAT2, MBOAT7, MCAM, MCL1, MCTP2, MCU, MCUR1, MDH2, MEST, MFAP3, MFF, MFN1, MFN2, MFSD12, MGST1, MGST2, MGST3, MIA2, MIA3, MICOS13, MICU1, MIER1, MIF, MIGA1, MIMS1, MIMS2, MLEC, MMGT1, MOGS, MOSPD2, MPC2, MPDU1, MPV17, MRC2, MSMO1, MSN, MT-CO1, MT-CO2, MT-CO3, MT-CYB, MT-ND2, MT-ND4, MT-ND5, MTCH1, MTCH2, MTDH, MTFP1, MTX1, MXRA7, MYADM, MYBBP1A, MYH9, MYO1C, MYOF, NAP1L1, NAPA, NAT14, NCEH1, NCLN, NCSTN, NDC1, NDFIP2, NDUFA13, NDUFA9, NDUFB1, NDUFB10, NDUFB3, NDUFB4, NDUFB6, NDUFC2, NFXL1, NIBAN2, NIPA1, NIPA2, NIPBL, NME1, NNT, NOLC1, NOMO2, NONO, NOP56, NOP58, NPC1, NPM1, NPR3, NPTN, NQO1, NR1H3, NRM, NSDHL, NT5C3A, NUCB1, NUCLEOLIN, NUP107, NUP133, NUP155, NUP160, NUP205, NUP210, NUP35, NUP93, NUP98, NUS1, OCIAD1, OCIAD2, ODR4, OLA1, OPA1, OPA3, ORMDL1, OSBP, OSBPL5, OSBPL8, OSTC, OTULINL, OXA1L, OXCT1, P3H1, P4HB, PABPC1, PABPC4, PACC1, PANK1, PANX1, PAQR5, PAQR7, PARL, PBXIP1, PC, PCBP1, PCBP2, PCCA, PCNX3, PCYOX1, PCYT1A, PDE3A, PDE3B, PDHB, PDIA3, PDIA4, PDIA6, PDS5A, PDS5B, PELP1, PEPD, PERP, PEX14, PEX16, PEX3, PFDN5, PFN1, PGAM1, PGAM2, PGAM4, PGAP4, PGK1, PGRMC1, PGRMC2, PHB1, PHGDH, PI4K2A, PIEZO1, PIGA, PIGG, PIGK, PIGL, PIGM, PIGN, PIGO, PIGQ, PIGS, PIGT, PIGU, PIKFYVE, PIP5K1A, PISD, PITPNB, PKD2, PKM, PLA2G4A, PLD3, PLEC, PLIN2, PLIN3, PLOD1, PLP2, PLPP2, PLPP3, PLPP6, PLSCR1, PLSCR3, PLXNB2, PLXND1, PMPCA, PNKD, PNPLA2, PNPLA3, PNPLA6, PODXL, PODXL2, POM121, POMT2, PON2, POR, PORCN, POTEM, PPIA, PPIB, PPP2R1A, PPP2R1B, PPT1, PRAF2, PRDX1, PRDX3, PRDX5, PRDX6, PREB, PRKDC, PROCR, PRPF8, PRRC1, PRSS21, PRXL2A, PSAP, PSEN1, PSEN2, PSMD14, PSMD2, PSME3, PTBP1, PTDSS1, PTDSS2, PTGES, PTGES2, PTP4A1, PTPN1, PTPRF, PTTG1IP, PUDP, PVR, PYCR1, QPCTL, QSOX2, RAB10, RAB11A, RAB11B, RAB12, RAB14, RAB18, RAB1A, RAB1B, RAB21, RAB29, RAB2A, RAB31, RAB32, RAB34, RAB5B, RAB5C, RAB5IF, RAB8A, RAB8B, RABAC1, RAC1, RACK1, RALA, RAN, RANBP2, RAP1A, RAP1B, RCE1, RDH11, RDH13, RDX, REEP3, REEP4, REEP5, RER1, RETREG1, RETREG2, RETSAT, RFT1, RHBDD2, RHOA, RHOB, RHOC, RHOG, RHOT1, RHOT2, RIF1, RMDN1, RMDN3, RNF121, RNF145, RNF170, RNF26, RNFT2, RPL10A, RPL12, RPL13, RPL14, RPL15, RPL18, RPL18A, RPL19, RPL23, RPL24, RPL28, RPL3, RPL30, RPL32, RPL36, RPL4, RPL5, RPL6, RPL7, RPLP0, RPN1, RPN2, RPS10, RPS15, RPS18, RPS2, RPS24, RPS27A, RPS3, RPS4X, RPS5, RPS7, RPSA, RRAS, RRBP1, RRP12, RTN2, RTN3, RTN4, RUSF1, S100A11, S100A16, S100A7, S100A9, SACM1L, SAMM50, SAR1A, SAR1B, SARAF, SAYSD1, SBSN, SC5D, SCAMP1, SCAMP2, SCAMP3, SCAP, SCARB1, SCARB2, SCCPDH, SCD, SCO1, SCO2, SDHA, SDHB, SDHC, SDHD, SEC11C, SEC22A, SEC61A1, SEC61A2, SEC61B, SEC62, SEC63, SEL1L, SELENOI, SELENOS, SELENOT, SERINC3, SERPINB3, SERPINH1, SET, SF3B1, SF3B3, SFPQ, SFXN1, SFXN3, SFXN4, SGCE, SGMS1, SGMS2, SGPL1, SGPP1, SH3GLB1, SHMT2, SIDT2, SIPA1, SIRPA, SLC10A7, SLC11A2, SLC12A4, SLC12A5, SLC12A7, SLC15A4, SLC16A1, SLC16A3, SLC16A7, SLC17A5, SLC1A1, SLC1A5, SLC20A2, SLC25A1, SLC25A10, SLC25A11, SLC25A12, SLC25A13, SLC25A15, SLC25A17, SLC25A19, SLC25A20, SLC25A22, SLC25A24, SLC25A25, SLC25A26, SLC25A29, SLC25A3, SLC25A30, SLC25A32, SLC25A33, SLC25A36, SLC25A4, SLC25A40, SLC25A5, SLC25A51, SLC25A52, SLC25A6, SLC27A2, SLC27A3, SLC27A4, SLC29A1, SLC2A1, SLC2A13, SLC30A1, SLC30A5, SLC30A6, SLC30A7, SLC30A9, SLC31A1, SLC33A1, SLC35A3, SLC35B2, SLC35B3, SLC35C1, SLC35E1, SLC35F2, SLC35G2, SLC35H1, SLC38A1, SLC38A12, SLC38A2, SLC38A5, SLC39A1, SLC39A11, SLC39A14, SLC39A7, SLC41A1, SLC41A3, SLC43A3, SLC44A1, SLC4A2, SLC4A7, SLC50A1, SLC5A3, SLC5A6, SLC61A1, SLC6A6, SLC75A1, SLC7A1, SLC7A11, SLC7A2, SLC7A5, SLC7A6, SLC9A1, SLC9A6, SLCO4A1, SMARCA1, SMARCA5, SMDT1, SMPD4, SNAP47, SNRNP200, SNRPD1, SOAT1, SPCS1, SPCS2, SPCS3, SPPL2A, SPPL2B, SPTAN1, SPTBN1, SPTBN2, SPTBN5, SPTLC1, SPTLC2, SPTLC3, SQLE, SRD5A3, SREBF1, SREBF2, SRP68, SRPRA, SRPRB, SSR1, SSR3, SSR4, ST3GAL4, ST7, STAG2, STARD3, STARD3NL, STARD7, STEAP3, STIM1, STING1, STOM, STOML2, STT3A, STT3B, STX10, STX12, STX18, STX4, STX5, STX6, STX7, STX8, SUN1, SUN2, SURF4, SV2A, SYAP1, SYMPK, SYNCRIP, SYNGR2, SYPL1, SYS1, SYVN1, TAP1, TAP2, TAPBP, TAPT1, TARS1, TAS2R3, TBL2, TCIRG1, TCP1, TECR, TEX10, TFRC, TGFBR1, THEM6, THRAP3, TICAM2, TIMM17A, TIMM17B, TIMM21, TIMM22, TIMM23, TIMM29, TIMM44, TIMM50, TIMMDC1, TKT, TLN1, TM7SF3, TM9SF1, TM9SF2, TM9SF3, TM9SF4, TMBIM6, TMCC1, TMCO1, TMED1, TMED10, TMED2, TMED3, TMED4, TMED5, TMED9, TMEM106B, TMEM106C, TMEM109, TMEM120B, TMEM126A, TMEM126B, TMEM129, TMEM131, TMEM132A, TMEM147, TMEM14B, TMEM14C, TMEM160, TMEM161A, TMEM165, TMEM167A, TMEM168, TMEM186, TMEM201, TMEM208, TMEM230, TMEM245, TMEM248, TMEM259, TMEM260, TMEM267, TMEM33, TMEM38B, TMEM39A, TMEM39B, TMEM41A, TMEM41B, TMEM43, TMEM62, TMEM63A, TMEM68, TMEM70, TMEM87A, TMPO, TMT1A, TMTC2, TMTC3, TMUB1, TMUB2, TMX1, TMX3, TMX4, TNPO1, TOMM20, TOMM22, TOMM40, TOMM7, TOMM70, TOR1A, TOR1AIP1, TOR1AIP2, TOR1B, TOR3A, TOR4A, TPBG, TPCN1, TPD52, TPD52L2, TPI1, TPM4, TPP1, TPRG1L, TPST1, TRABD, TRAM1, TRAM2, TRAP1, TRIM13, TRIM28, TSPAN14, TSPAN6, TSPO, TTBK2, TTYH3, TUBA1A, TUBA1B, TUBA1C, TUBA3D, TUBA3E, TUBA4A, TUBA8, TUBB, TUBB2A, TUBB2B, TUBB3, TUBB4B, TUBB6, TUBB8, TUFM, TUSC3, TVP23B, TXN, TXNDC15, TXNDC5, TXNRD1, UBA1, UBA52, UBAC2, UBE2J1, UBE2V1, UBIAD1, UBXN4, UBXN8, UFL1, UGCG, UGGT1, UGT8, UNC93B1, UQCRC1, UQCRC2, UQCRFS1, UQCRQ, USP19, UTP20, VAMP2, VAMP3, VAMP7, VANGL1, VAPA, VAPB, VAT1, VCL, VCP, VDAC1, VDAC2, VDAC3, VEZT, VIM, VIRMA, VKORC1L1, VMA12, VMP1, VPS13A, VRK2, VTI1B, WFS1, WLS, XPO1, XRCC5, XRCC6, XXYLT1, YIF1A, YIF1B, YIPF3, YIPF4, YIPF5, YIPF6, YME1L1, YWHAB, YWHAG, YWHAQ, YWHAZ, ZDHHC12, ZDHHC20, ZDHHC21, ZDHHC3, ZDHHC6, ZFYVE27, ZMIZ1, ZMPSTE24, ZNF155
